Paper: PMC3683358
Source: Rummagene, which extracts columns of genes from supplementary tables. Genes are given as human symbols even where the study used another organism, and not in the table's order.

Column: NIHMS463907-supplement-2.pdf-5-EPAS1
Genes (26): ZNF268 GJB3 SPANXC MMP13 NFKBIE CLIC2 RAB4A SPANXA1 ERAP1 SLC35F5 TGFA PSG4 BACE2 ZNF23 OPN3 ACYP2 AP5Z1 PSG5 MRS2 SLC6A6 PTPRR SPANXB1 TIMP3 LEPR FGF5 BIRC3

Column: NIHMS463907-supplement-2.pdf-5-NES
Genes (28): H4C3 CNTN1 DNA2 GPRC5B ACKR3 BMP4 PITX2 PGF MCUB WSB1 SRRT PDE4B ZFHX4 TTC28 SEMA3A ZBED8 CAVIN2 GALNT6 LTBP3 BRD4 PDGFRA SYNE2 CHEK2 PRR16 PTCH1 ZDHHC11 DDR2 RGS16

Column: NIHMS463907-supplement-5.xls-Mass_Spec-Mass_Spectrometry_Mascot_Score_15
Caption: 12. From two independent experiments, we obtained a common set of 57 interacting proteins (**Supplementary Tables 3**)
Genes (140): FBXO25 ATG2B DYNLL1 BCL11A KLHL41 CMIP DTNB CPT1C RBBP6 ALB AKAP3 ATP2B1 FTSJ1 PRPF6 VARS1 GMIP MAST2 SPAM1 ADGRL2 ITPRIPL2 SP4 RYR1 VIRMA TTBK1 APC2 ZNF155 SIPA1L1 POU3F1 RUVBL2 KCNH1 DIP2A NMD3 SPEG CCDC71 AMOTL1 ATAD5 REV3L UBXN2B COPA LDB3 MDC1 ERBIN LRPPRC PER3 NCAPD3 MYO6 POLD3 RGS14 FLNB KIF11 CWC27 PSMD6 SAP30 SF3B3 TEX15 TRMT10C SMC2 NOL6 LONP2 ZMYM1 CRAT NNAT KRT8 LCN9 NDST1 MYH9 FOXD1 SCAND3 THEMIS LGALS8 CFAP58 COXFA4 DHX30 KRT14 HSCB ABCC3 SH3RF1 SHANK3 NFATC2 VPS13C PLEC ACADM EPHA10 FBLN2 NCOA6 DOP1A RPL29 DIAPH2 PLEKHH3 AHNAK WDHD1 IL12RB2 CCDC25 KRT9 HKDC1 PTPRB NT5C1B MYOZ2 ANLN PEX5L ZFR DCTN1 FLNA WASF3 SCN10A TSR2 CCDC127 PARP8 KIF1B SPTAN1 SYNE2 PPP2R2D ADAMTSL3 KRT2 CASP10 CCDC87 DYNC2H1 ZNF296 ETFB GBF1 SUPT16H KRT6B HUWE1 UBR4 DSP BRD4 XIRP1 SCP2 KRT6A KRT1 HUNK BTN3A3 CCDC186 SF3B1 OR6X1 IRAG2 KRT5 CALCOCO2 SLTM PTPN13

Column: NIHMS463907-supplement-5.xls-Mass_Spec-Unnamed_1
Caption: 12. From two independent experiments, we obtained a common set of 57 interacting proteins (**Supplementary Tables 3**)
Genes (234): PRPF18 H1-4 SPEG SYNE1 NCAPD3 INCENP SCGB1D2 PRKCI FBF1 PARP6 KRT2 TPCN2 ESF1 RPS27A EPHA10 SSX5 KPRP ZNF623 HNRNPK PCNT SCPEP1 MYO1C SPTAN1 MYH7B DARS1 TAF4 AHNAK JRK MYO5B DBN1 IRAG2 SEC24A ASPSCR1 TRMT10B FAAP24 SCAND3 FOXG1 ACTA1 NUCLEOLIN RUVBL2 REXO4 TARBP1 RALGAPA1 PPP2R2D HNRNPC MYH11 PTPRD MYH9 PNN PLCB3 PRPF6 SCP2 USP31 ALB UPF1 KIF11 RNF139 CCDC137 KRT9 RBM6 FLNC RAD51AP2 CT45A5 PRMT5 ADGRF3 NAV3 MATR3 PSMD4 MIB1 ZNF23 FAM111B NHS PARD3 SF3B2 MUC16 ZNF775 PECR SRSF4 NEMF PARN VARS1 HYOU1 HNRNPU TMC4 INSRR ZZZ3 ODR4 PRL CDX1 SHANK3 BCLAF1 STAG2 LMNB1 DHX38 KRT6A RRS1 PTPRB LONP2 CEP76 GGA2 PPP1R9A FLNA XIRP1 ZMYM6 TRPC3 SMC2 KIF26A VPS35 PPP1R12A ZFR RAPGEF2 KRT8 LRIT1 ANKRD12 DSP NUP160 CLTC VASH1 SMC3 RBP4 KRT14 TUBA8 PLEC MDM4 SYNE2 CAVIN2 APC2 LCN9 ADH5 DCTN1 USP35 FSD2 PRPF40A COL11A2 C10orf90 KANK3 ATP2B1 FBXO30 NFAT5 SH3TC1 RAG2 BZW1 NEFH RNASEL MAP2K7 STAB1 SMARCA4 SF3B3 CEP170 SLCO4A1 KRT33B GMIP OR6X1 LGALS8 DHX9 CCDC91 AKAP10 AMOTL1 PGBD1 KRT1 HSCB COL6A1 ADSS2 INTS6L CEBPZ GPATCH8 BAZ2B SP4 PARP8 PNPLA2 RFC2 GPR139 SUPT16H SH3RF1 MTUS1 ATAD5 CGN FLNB ZNF516 TRMT2A NLRC3 FASN ANXA2 MYOZ2 CEP290 DBI KRT16 COPA LARS2 GLYR1 LRPPRC H2AC6 RBBP6 CACNA1A MRPL16 KMT2E KALRN HSP90AB1 ZMYM1 SPEF2 PER3 SRRM2 LYZ BRD4 EEF1A1 PRKDC DNTTIP2 CNKSR3 SLTM CD2AP SCN10A PHF12 KCNA2 FAM120A XPO5 IL12RB2 TOP2A MYO6 TUBB2A CACNA1I SF3B1 GTF2IRD2B KCTD14 RASAL2 CMPK1 KIF14 CLIP1 PHLDB2 ODAD2 C17orf58 CHTOP PAWR SREBF1 YWHAE

Column: NIHMS463907-supplement-4.xls-HCS-Pooled_Data_Hits
Caption: To investigate whether elevated γH**2**
Genes (167): HDAC5 BRD2 MAOB SMARCD2 HDAC2 CHMP2B SMC1A EZH1 MORF4L1 PRDM14 RBBP7 EPC1 BRD1 CHAF1B ASXL1 SUZ12 MRGBP SET CHMP4A SUV39H1 NAP1L4 STAG2 PRDM8 HDAC4 RCC1 PRDM5 CBX8 SIN3B NCAPD2 SYCP1 HMGN4 PRMT3 PDS5B HMGB3 HDAC10 HMGXB4 SIRT5 PRDM7 PRMT8 CD2BP2 PHC1 CBX6 BRD8 SMARCD1 KMT2C SMC1B CHMP6 KDM4A ASH1L SS18L1 CHD2 GATAD2B HMGN3 EHMT1 NAP1L1 PRMT7 BRDT MSL3 HDAC1 CBX1 HMGB2 KDM4B STAG1 SUV39H2 HDAC6 RIOX2 SMOX KDM1B EHMT2 ARID5B CHD1 ARID3B SPTY2D1 NAP1L5 CBX7 SETD3 CHRAC1 ASF1B PRDM4 SIRT1 HMGN1 JMJD6 PRMT2 HMGB1 KLHDC9 KDM8 CHD8 NDUFAF5 SIRT2 JMJD4 ASH2L NAP1L3 FBXO11 SIN3A HMGB4 ASF1A HDAC8 SIRT6 BRD9 SMARCB1 EPC2 KMT2A GATAD2A STAG3 CHMP2A DMAP1 EZH2 MORF4L2 KDM2A PPOX HMGN5 ACIN1 NAP1L2 SUDS3 PRMT5 PRDM16 ARID1A HIF3A KDM1A HDAC7 KDM2B SETD2 SETD7 TYW5 SAP18 PRDM2 NCAPD3 CHAF1A KMT5A HIRA RBBP4 HIF1AN SS18 SMC4 COQ3 PRMT6 KMT5C NIPBL AS3MT HDAC9 SETD1A KMT2E HDAC11 CBX2 CBX4 HDAC3 CBX5 BRD3 ARID4B ARID5A IL4I1 SIRT4 ARID1B PRDM9 CHD5 SAP30 THUMPD2 KMT5B BRD7 BRD4 PAOX PRMT1 SMARCC2 PHC3 SMC3 SMC2 SETBP1

Column: NIHMS463907-supplement-4.xls-HCS-Unnamed_1
Caption: To investigate whether elevated γH**2**
Genes (155): BRD8 KDM8 SIN3B CHD1 PRMT5 JMJD4 NAP1L1 PRDM13 PRDM1 SETBP1 HIRA KDM1A CHMP2A MSL3 STAG1 ASF1A KMT2C HMGB1 HDAC9 NAP1L4 JMJD6 SIRT6 PRDM4 NASP PAOX PRDM11 CBX2 CHMP2B NAP1L5 MRGBP AS3MT KLHDC9 NDUFAF5 SAP18 SMC2 CHAF1A ARID4B SMARCD1 PRMT3 HMGXB4 HDAC8 MORF4L1 SIRT1 IL4I1 RBBP4 KDM4A SETD2 KDM2B SUDS3 EZH2 MORF4L2 ARID5A SETD7 ASF1B PRDM8 KDM1B HIF3A SMARCC2 HDAC7 SMC3 HDAC2 PRMT8 BRD3 SETD3 SUV39H1 HMGN1 HDAC6 PRDM9 SIRT2 HMGN5 RCC1 SMARCB1 SIRT4 ARID3B SS18 ARID5B STAG3 EZH1 CHMP4A BRD4 CBX6 KMT5A PRMT6 SPTY2D1 HMGB4 CHAF1B PRDM5 HDAC10 CBX7 HMG20B PRDM7 NCAPD3 EPC2 SUV39H2 PRMT1 THUMPD2 SYCP1 ARID1A SIRT5 SIRT7 SMC4 ASH2L PRDM16 PRDM2 ACIN1 GATAD2B RIOX2 PRDM14 KDM4C HDAC4 TYW5 BRDT PHC3 HMGB2 NAP1L3 KMT5C HMGN3 SMOX PBRM1 RBBP7 PRMT7 SMC1A SMARCD2 METTL13 PHC1 PDS5B STAG2 CHD8 KDM4B HDAC5 HIF1AN HMGB3 MAOB ASH1L SIN3A SETD1A SS18L1 FBXO11 SAP30 SUZ12 SAP30L PPOX CHMP6 HDAC3 KMT2A NIPBL KMT5B HDAC11 SET HMGN4 NSD1 SMC1B NAP1L2 PRMT2 KMT2E

Column: NIHMS463907-supplement-4.xls-HCS-Hits_based_on_Integrated_γH2AX_Intensity
Caption: To investigate whether elevated γH**2**
Genes (129): SUDS3 ARID1A HDAC10 SMC2 HMGB4 CBX1 SMARCC2 ARID1B PRMT7 FBXO11 GATAD2A STAG3 SETD7 SUZ12 SET SMARCD2 HMGN1 KDM1B SIRT2 HDAC4 SS18 STAG2 ARID4B PRMT6 ARID5A CHRAC1 PRMT5 SIN3B NDUFAF5 COQ3 SIRT1 RBBP4 BRD8 CBX2 SS18L1 CHAF1B PRDM2 BRDT JMJD4 SAP30 GATAD2B KDM1A PHC1 AS3MT SETD3 ASF1B CBX7 SMC4 SETD1A PRMT3 CHD1 PRMT1 STAG1 CHD8 SMARCB1 BRD3 NAP1L3 CHMP2A KMT2E KDM4A PRDM5 ASH1L PAOX CBX4 CHMP2B CD2BP2 EPC1 SAP18 MORF4L1 NAP1L5 ASH2L ASXL1 NAP1L1 KMT5C CHAF1A NCAPD2 SMOX PRMT2 PRDM8 SMC1B EZH1 HMGB3 CHMP6 RIOX2 JMJD6 CHD5 KMT2A EHMT1 EPC2 SUV39H1 HDAC2 MRGBP SETD2 HDAC1 SIRT4 PRMT8 HIRA CHD2 BRD4 THUMPD2 SETBP1 HDAC11 EZH2 CBX8 PRDM7 BRD7 KDM2B MSL3 SMC1A CBX6 BRD2 SMC3 HMGB1 EHMT2 BRD9 CBX5 RBBP7 KMT5B PHC3 PRDM9 SPTY2D1 RCC1 SYCP1 PRDM4 PDS5B ASF1A NCAPD3 BRD1 KMT2C

Column: NIHMS463907-supplement-4.xls-HCS-Unnamed_4
Caption: To investigate whether elevated γH**2**
Genes (123): HIRA PRMT7 THUMPD2 KDM4B HDAC4 KMT5B PAOX NAP1L4 CHAF1A PRDM2 ACIN1 KMT2E MORF4L1 HDAC8 SUDS3 HMGN4 HIF3A HMGN1 KMT5A KMT5C NAP1L2 STAG2 PRMT5 SETBP1 NASP METTL13 SMC1B SIRT1 CBX2 HMGB3 PRDM14 SIRT5 RBBP7 HIF1AN ASH2L CHMP6 PRDM8 SIN3A HDAC3 HMGB2 SET NAP1L5 PRMT8 HDAC6 PRDM16 PRDM4 PHC1 KMT2C SAP18 KDM1B PPOX SS18L1 STAG3 SIRT2 SMARCD1 SPTY2D1 PRMT3 PRDM13 JMJD4 SIRT4 SUV39H2 SMARCC2 NAP1L3 SETD7 KDM4C HDAC7 HMGXB4 IL4I1 RIOX2 PRMT6 STAG1 HMGN3 PRDM5 BRD4 CHMP2B SUZ12 SMARCB1 PHC3 CHAF1B HDAC2 SIRT6 SMOX NCAPD3 HDAC9 ASH1L KMT2A PDS5B GATAD2B KLHDC9 PRDM9 NIPBL CHD1 JMJD6 SETD3 SAP30 SIRT7 NSD1 HMGB1 PRMT2 SETD1A CHMP2A HMGN5 SMC2 NAP1L1 AS3MT MSL3 PRMT1 SUV39H1 HMGB4 SMC3 RBBP4 MORF4L2 SMC4 RCC1 PRDM7 SS18 HDAC5 KDM2B MAOB SMARCD2 ARID5B CBX6 KDM8

Column: NIHMS463907-supplement-4.xls-HCS-Hits_based_on_Foci_Area
Caption: To investigate whether elevated γH**2**
Genes (131): BRDT EZH2 HMGB2 SIRT1 RBBP4 HIF1AN HDAC7 PRMT5 EPC1 PRDM16 PRMT7 CHD1 SAP30 HMGN4 HDAC8 HDAC6 CBX6 PRMT8 EPC2 STAG2 ARID5A MAOB CHRAC1 CD2BP2 FBXO11 SMARCC2 KDM1B CHD8 PRDM9 CHMP2A STAG1 PHC3 THUMPD2 ARID4B BRD8 PAOX PRMT6 PRDM5 SETD3 HDAC4 HMGB4 SMARCD1 SIN3B NAP1L3 HMGB1 ASH1L HDAC2 RCC1 PPOX SIRT2 SET SIRT6 NCAPD3 SYCP1 KMT2A SMC1A PRDM8 BRD4 PDS5B SMARCB1 SUV39H1 SETD7 SMC2 NAP1L2 MSL3 KDM4A PRMT2 SS18 JMJD4 KMT2E HDAC5 MRGBP COQ3 SS18L1 HDAC9 SMARCD2 KDM4B CBX2 SAP18 PRMT1 AS3MT CBX7 SMC3 SMC4 SMC1B SUDS3 CBX8 PRMT3 HDAC3 ARID1B NAP1L5 NIPBL ASH2L RIOX2 KMT5A BRD7 STAG3 BRD9 SETBP1 KLHDC9 RBBP7 CHMP2B MORF4L1 PRDM7 PRDM4 KDM2B JMJD6 SMOX PHC1 NDUFAF5 NAP1L1 KDM8 SPTY2D1 SUZ12 CHMP6 CHAF1B ARID5B BRD3 CHAF1A CHD5 CHD2 KMT5B GATAD2A ACIN1 SIRT4 HMGN3 PRDM2 HMGN1 HIRA HMGB3 SUV39H2

Column: NIHMS463907-supplement-4.xls-HCS-Unnamed_7
Caption: To investigate whether elevated γH**2**
Genes (120): PRDM2 PRDM14 SIRT4 PRDM5 SMOX RIOX2 SMARCC2 SPTY2D1 JMJD4 KMT5A NAP1L5 NAP1L4 PRMT5 IL4I1 NAP1L3 PRDM16 HDAC7 PRDM9 KMT5B HIF3A SMC1B SMC3 PAOX SIRT7 HMGN1 SS18L1 HIF1AN HDAC3 SETD7 NCAPD3 SAP30 ASH2L PRMT2 PHC1 ACIN1 SETD1A KDM1B SAP18 HMGB2 PRMT6 MORF4L1 HDAC5 NAP1L2 THUMPD2 SIRT5 CHMP6 SETD3 MORF4L2 PRMT1 NIPBL SMARCB1 PRDM13 CHMP2B HDAC4 HMGB3 PRMT7 KMT2E KDM8 RCC1 SUV39H1 KDM4C GATAD2B STAG1 CBX6 KLHDC9 HMGB4 SS18 PPOX METTL13 SMC2 PDS5B HMGN5 HDAC6 RBBP4 NSD1 HMGB1 BRD4 NASP NAP1L1 MAOB PHC3 KDM2B KMT2A PRMT3 SET SUZ12 SUDS3 RBBP7 HDAC8 STAG2 HIRA KDM4B SIN3A HDAC2 PRDM8 HMGN3 SIRT1 SIRT2 SETD2 KMT5C KMT2C PBRM1 SUV39H2 CHAF1A JMJD6 HMGXB4 AS3MT HDAC9 SETBP1 PRMT8 PRDM7 SMARCD1 SIRT6 CHMP2A PRDM4 MSL3 SMC4 HMGN4 ARID5B STAG3

Column: NIHMS463907-supplement-4.xls-HCS-Hits_based_on_Foci_Count
Caption: To investigate whether elevated γH**2**
Genes (133): SIRT5 SMC1B SMARCB1 KDM2A CHMP4A CD2BP2 NCAPD3 PRMT3 PRMT5 NDUFAF5 CBX2 BRD1 CHAF1A BRD8 HIF3A PRDM14 KDM2B FBXO11 SIRT1 CHD8 ARID3B ARID4B SETD3 KDM8 PHC3 NCAPD2 HDAC7 HDAC4 RBBP4 ASF1B ARID1B HDAC11 PRMT7 SMC1A SIN3B SETD1A HMGXB4 SUV39H1 KDM1B HDAC3 CHD2 CHD5 AS3MT SIRT6 HMGB2 CHMP2B NAP1L5 SIN3A CBX7 SIRT2 SYCP1 EHMT1 MRGBP SUZ12 COQ3 HMGN3 CHD1 KLHDC9 CBX1 EPC1 HDAC9 JMJD6 BRD4 PRMT8 SIRT4 KMT5C HDAC2 SETD2 SMC4 CBX4 PDS5B ASXL1 MORF4L2 HMGB4 HMGN5 SAP18 SMARCC2 PRMT6 DMAP1 ACIN1 PRDM7 NAP1L4 KDM1A EPC2 GATAD2B SMARCD2 PRDM4 EZH2 CHRAC1 PRDM2 GATAD2A HDAC10 BRDT BRD7 SMC2 HDAC5 ASH2L RCC1 NAP1L2 KMT2C STAG3 BRD9 MORF4L1 RIOX2 SS18L1 SMC3 CBX5 STAG2 STAG1 KMT5B SMARCD1 PRDM9 NAP1L1 HDAC1 EHMT2 SET BRD2 IL4I1 BRD3 ASH1L THUMPD2 SPTY2D1 NIPBL SAP30 TYW5 PRDM5 CHMP6 PRDM8 EZH1 ARID1A HDAC8 SUV39H2 SMOX

Column: NIHMS463907-supplement-4.xls-HCS-Unnamed_10
Caption: To investigate whether elevated γH**2**
Genes (135): SIRT4 ARID1A SAP30 PRDM7 HDAC3 ASF1B CHMP4A NASP PRDM2 SMC4 STAG1 NSD1 HDAC6 SMARCD1 HMGXB4 HMGN4 SMARCD2 PRMT6 SIRT2 ARID4B KMT5A CHAF1A HMGB1 NAP1L3 KMT5C SMC1B PRMT5 FBXO11 KDM2B PRMT3 SETD7 SIRT1 AS3MT PHC3 HDAC8 SIRT7 HIF3A KMT2A SETD3 HDAC5 KDM1A SIRT5 CBX7 STAG3 HIRA PRDM11 MRGBP BRDT HDAC2 PRDM9 KMT2E HDAC9 ARID5A SYCP1 SETD2 HMGN5 PRDM4 RIOX2 MORF4L1 SIN3B PDS5B PRDM5 ARID5B PPOX HDAC10 ASH2L CHD1 PRMT1 CHMP6 ACIN1 CHD8 KLHDC9 HMGB4 RBBP7 SS18L1 HMGB2 SUDS3 HMGN3 PRDM14 KDM4C BRD4 HDAC7 SUV39H2 KDM4B CHMP2B TYW5 SET EPC2 PRDM8 BRD3 KDM4A NAP1L4 JMJD4 RCC1 KDM1B ASF1A BRD8 PRDM1 SMOX SUV39H1 RBBP4 SETD1A THUMPD2 MAOB MORF4L2 JMJD6 EZH1 SMARCB1 SMC1A PRDM13 PAOX SPTY2D1 IL4I1 NDUFAF5 HMGB3 HMGN1 SAP30L NAP1L5 SAP18 KDM8 HDAC11 SIRT6 ARID3B PRMT7 MSL3 SMC2 EZH2 NIPBL METTL13 HDAC4 NAP1L1 NAP1L2 PRMT8 NCAPD3 HMG20B

Column: NIHMS463907-supplement-3.xls-HTC14_Merged_Per_Image-Unnamed_18
Caption: U2OS cells, and the shRNAs used in our initial screen targeted all three isoforms (**Supplementary Table 1**)
Genes (59): CHMP4A CBX5 GATAD2A EHMT2 CBX8 CHD8 CBX2 BRD4 HDAC1 CBX7 CBX6 CBX1 NCAPD3 DMAP1 PDS5B ARID5A BRD2 CHD2 ASF1B BRD9 HDAC2 KDM2A GATAD2B ARID1B FBXO11 BRD7 EZH1 EPC1 ASH1L CBX4 CHD5 CHD1 CHAF1B COQ3 EZH2 KDM1B ARID3A ARID4B EPC2 BRD8 CHAF1A HDAC10 NCAPD2 CHMP2B ASH2L NDUFAF5 ASXL1 BRDT CD2BP2 CHD7 ASF1A BRD1 CHRAC1 ARID3B EHMT1 KDM1A HDAC11 ARID1A BRD3

Column: NIHMS463907-supplement-3.xls-HTC58_Merged_Per_Image-Symbol
Caption: U2OS cells, and the shRNAs used in our initial screen targeted all three isoforms (**Supplementary Table 1**)
Genes (62): HMGB1 SAP30L RIOX2 MSL3 PBRM1 HIF1AN KDM8 MORF4L1 PRDM11 KMT2C KDM4A NAP1L5 JMJD4 MAOB PHC1 HDAC3 PRDM10 HIRA HDAC7 PRDM4 NAP1L1 PPOX NIPBL PRDM1 KDM4C PRDM2 KDM4B HDAC4 HMGN2 PAOX NASP HDAC8 PRDM14 PRDM13 KDM4D HMGB3 HDAC5 HMG20B HMGN4 HMGN3 KLHDC9 PRDM12 HMGN5 NAP1L3 HMGB4 HIF3A METTL13 HDAC2 PRDM16 HMGB2 KMT2A KMT2E HMGN1 MORF4L2 HDAC6 HMGXB4 NAP1L4 HDAC9 NSD1 SETD1A NAP1L2 IL4I1

Column: NIHMS463907-supplement-3.xls-HTC912_Merged_Per_Image-Symbol
Caption: U2OS cells, and the shRNAs used in our initial screen targeted all three isoforms (**Supplementary Table 1**)
Genes (65): SMC1A SMOX CHMP2A SETD7 ARID5B RBBP7 STAG2 SETD2 PRMT2 SETD3 KDM2B PRMT8 SAP18 SIRT6 SIN3B PRDM9 SS18 KMT5B SIN3A SIRT5 SMC1B SUZ12 SIRT1 SUV39H1 PRDM4 SET SIRT2 PRMT6 JMJD6 KMT5C PRMT7 PRDM7 SETBP1 SAP30 MRGBP PRDM8 SMC2 SMARCD2 STAG3 SMARCB1 CHMP6 PRMT3 RBBP4 THUMPD2 SUDS3 SS18L1 PRMT5 SIRT4 ACIN1 PHC3 SMC3 SIRT7 TYW5 SYCP1 SMC4 STAG1 AS3MT SUV39H2 PRMT1 PRDM5 KMT5A SPTY2D1 SMARCD1 RCC1 SMARCC2
